Paper: PMC12287071
Gene lists read by software from the paper's tables and supplementary files (Rummagene). Names were converted to human gene symbols, whatever the organism studied; row order is not kept.

Column: fonc-15-1583580.nxml-Table_3-Gene
Genes (14): ADAM17, ADORA3, CDK2, EGFR, FGF2, GSK3B, HPSE, HSPA8, MAPK1, MMP1, MMP7, MTOR, PRKCB, VEGFA
